Source: Rummagene, which extracts columns of genes from supplementary tables. Genes are given as human symbols even where the study used another organism, and not in the table's order.

Genes (14): COL1A2, COL1A1, BMP2, ATOX1, MYH11, MMP1, MMP3, ATP7A, GAPDH, TIMP4, COL4A1, MSX2, ACTA2, COL4A2
Column: JCP-240-0-s001.docx-0-Gene

Genes (10): CYP1A1, ALOX15, SEMA5B, SECTM1, NKD2, RIPOR3, SHISA2, CYP1B1, KRT32, VIPR1
Column: JCP-240-0-s001.docx-2-Gene_name

Genes (10): NQO1, SPTA1, AKR1B10, AKR1B15, MT1G, CACNA1G, ANGPTL4, OSGIN1, SMIM43, ADRA2B
Column: JCP-240-0-s001.docx-3-Gene_name

Genes (10): CEACAM1, LY6G6C, COL11A1, LEP, TNNT2, MYH11, DRAXIN, MYH1, MYH2, RSPO1
Column: JCP-240-0-s001.docx-4-Gene_name

Genes (11): BMP2, MMP3, MMP1, MSX2, COL1A2, COL1A1, MYH11, COL4A1, COL4A2, ACTA2, TIMP4
Column: JCP-240-0-s001.docx-5-Gene

Paper: PMC12007077
